Gene lists read by software from the paper's tables and supplementary files (Rummagene). Names were converted to human gene symbols, whatever the organism studied; row order is not kept.

Genes (34): ADCY9 ASH2L CAMK1G CDK2 CLMN ERBB3 FAABTP FGF10 FGFR1 GOSR2 HHAT IKZF4 IRF6 KRT18 MAFB MSX1 MYC NOG NSF OSBPL7 PNLIPRP2 PTCH1 PYGL RAD54B RDH5 RPS26 SP7 SPRY2 TAF1B TOP1 TP53INP1 VAX1 WNT3 WNT9B
Column: ncomms14364-s3.xlsx-Supplementary_Data_2-Unnamed_2
Caption: Supplementary Dataset 2Reported associations of other diseases/traits with index SNPs of NSCLP risk loci

Genes (30): ABCA4 BAG4 C17orf67 CYRIA DCAF4L2 DDHD2 ERBB3 FGF10 FGFR1 GADD45G GOSR2 IKZF4 IRF6 KRT18 KRT8 LETM2 LSM1 MAFB MSX1 NSD3 NTN1 PMEL PTCH1 RAB5B RAD54B SHTN1 TAF1B UTP25 VAX1 VIRMA
Column: ncomms14364-s2.xlsx-Supplementary_Data_1-Unnamed_15
Caption: Supplementary Dataset 1ENCODE annotations of 135 SNPs

Genes (36): ABCA4 ADCY9 BAG4 C17orf67 CDK2 CREBBP CYRIA DCAF4L2 DDHD2 ERBB3 FAABTP FGF10 FGFR1 GADD45G GOSR2 GSC IKZF4 IRF6 KRT18 LETM2 LSM1 MAFB MSX1 NSD3 NTN1 PTCH1 RAB5B RAD54B RPRML RPS26 SPRY2 SUOX TAF1B UTP25 VAX1 VIRMA
Column: ncomms14364-s2.xlsx-Supplementary_Data_1-Unnamed_16
Caption: Supplementary Dataset 1ENCODE annotations of 135 SNPs

Genes (23): ARHGAP29 CREBBP CYRIA FAABTP FGF10 FGFR1 GADD45G IRF6 KRT18 MAFB MMP16 MSX1 MYC NOG NTN1 PTCH1 RAD54B RPS26 SPRY1 SPRY2 TAF1B VAX1 WNT9B
Column: ncomms14364.nxml--Notable_gene_s
Caption: NSCLO and NSCLP, NSCPO and NSCLP, and NSCPO and NSCLO, respectively (Table 2 and **Table 3**)  Markers achieving genome-wide significance in GWAS of 3,379 NSCLP cases and 8,593 controls of Chinese Han and prioritized genes in each significant SNPTAF1BMSX1SPRY1FGF10OFCC1/TFAP2AFGFR1RAD54BPTCH1KRT18RPS26TMEM19LINC00640GSC/DICER1WNT9BARHGAP29IRF6FAM49AMMP16MYCGADD45GVAX1SPRY2CREBBPNTN1NOGMAFB

Paper: PMC5333091
